Paper: PMC10163765 (part 3 of 5)
Source: Rummagene, which extracts columns of genes from supplementary tables. Genes are given as human symbols even where the study used another organism, and not in the table's order.

Column: 12864_2023_9334_MOESM8_ESM.xlsx-Module_2_blue-gene_name
Genes (1354): DHX16, SHISA5, NDUFS4, EXTL2, TOMM40L, SF3A3, MRPS12, ELP6, COX5A, FNIP2, SF3B6, TTC39B, LAP3, SORCS2, RGS12, NDUFV2, IFT52, TAF12, ERH, SIN3B, RPL6, GHR, EEF1B2, MED28, ARFGEF1, GSTZ1, GLRX5, MDH2, FAM107A, AP2B1, ABHD12, JDP2, FLAD1, SIRT4, L2HGDH, CCDC3, CEBPG, MCCC2, ZNF410, FAH, MRPL24, NEDD4L, RPL18A, STOML2, COA7, MRPS35, MRPS27, TKT, SEMA6C, PSEN2, PRR5L, FAU, KIF26B, NUDT5, GEMIN6, CYB5B, MKRN2, COMMD2, NOL9, SCO2, MARCHF3, VPS25, FOXRED2, SLC25A33, RAD51AP1, VPS54, ELOVL5, ELMOD2, NDUFB7, TSFM, GSTM3, KIFAP3, SLK, RABEPK, MMADHC, REXO2, IGSF8, PCBP2, MYL6, LZIC, CCDC124, SNRPB, SNTB2, LDLR, AR, HYOU1, GPKOW, MRPL32, EPHX2, MAML3, DDX28, SBF2, ARHGEF26, SNRPD3, HDGFL2, SIVA1, ZNF593, CDKAL1, WDR11, MLEC, ATP5F1D, RTRAF, ZFAND1, ENPP4, MRPS18B, DCBLD2, NADSYN1, PREX1, ACBD7, NDUFS2, LRBA, NME3, RPLP0, PLXND1, INTS12, LAMTOR2, ENY2, CWF19L1, PSMD4, MRPS7, PDRG1, PIH1D1, TBC1D19, PHF5A, AP5S1, GLI2, NCEH1, ADAMTS10, USF1, TOX4, FASTKD4, INSIG2, ENGASE, MAST3, HAT1, SATB2, SPTLC2, SPTSSA, RPL10A, TLR3, IFT43, SERBP1, PIK3CA, PKN2, FKBP8, XPO5, LYRM1, FAM171B, PPP1R12B, CCNG2, SMYD5, CELSR1, NUP62, NDUFB6, C14orf119, MACROD1, CBX1, HERPUD1, POLR2M, NDUFA12, PSMC1, HACE1, ARHGEF12, USP37, UFD1, NCBP3, POLR2D, PPP1R9A, ZMAT5, CFL1, MRPL54, DBF4, ENG, NECTIN1, RANBP2, NDUFS6, PSMA7, DYNLRB2, NDUFA8, PWP1, MAK, POLR1E, TPT1, PHLDB2, ATPAF2, UBR3, EIF1AD, EEF2, TIMM10, METTL5, FKBP5, SART1, BANF1, STK16, ANO5, PECAM1, AP1S1, MTMR2, GORASP1, BRCA1, PLEKHA7, PCNP, PPIL4, DBR1, GOLGA3, ADSS1, IDH3G, SDE2, PSMB7, GLT8D1, ZNF622, ADSL, ATP5IF1, ADAT3, DXO, SSBP1, GTPBP4, CCT6B, ASPSCR1, NUDT22, CZIB, IFRD2, CCDC97, COPS6, MARCHF8, FIS1, MTCH2, CNNM4, WDR83OS, SLC23A2, B9D2, PYM1, SHOC2, DNAJC15, SHANK2, EBF1, DOCK4, UQCRB, NELFCD, IGFBP5, EEF1G, TAF13, UGGT2, EIF3H, RIIAD1, AJM1, CDH7, C1orf52, LPL, SIRAL2, HSPE1, PSMD7, EDNRA, HDDC3, MRPL13, FZD3, ETFB, SLC25A3, PSMA6, MDGA1, NFYB, MEA1, KREMEN2, NDUFB10, TIMM8B, COPE, SERHL2, TMX4, CIAO2B, OSBPL7, RGMB, EIF2B4, B4GALNT4, FTSJ3, SMPDL3A, WARS1, AKIRIN2, GPANK1, RPL12, GTF2A2, HSCB, KAT8, PUS10, PTPMT1, SLC49A4, DAZAP2, ERN1, RPS17, AKAP11, FIBP, ZCCHC2, PSMB3, PUF60, ATG5, NDUFB2, PBX4, TBC1D32, C1QBP, PQBP1, MRPS23, PGD, GALNT12, MAGOH, MTMR14, PSMD6, BRCC3, RPS21, CEP135, RPL15, PTPN21, HYI, PRRC2B, CLIP2, SAP30BP, SLC9A7, CUTC, NDUFS5, NDUFB5, RRP7A, TRAPPC6B, UBE2J2, UBE2A, SNX1, SNIP1, MGME1, GMDS, SKA2, TAF10, MIOS, DIP2C, GDI2, EXOC6B, INO80C, FRMD5, LSM10, KCTD9, ATP5PB, RPL24, EIF1B, HDDC2, DPH2, MRTO4, HACD3, EAF1, ING4, RBM19, WDR46, TARBP2, CCDC57, RPS7, HMGCR, OAF, ANKMY1, TMEM119, TDRD15, PGAP1, MMS22L, GET4, CHCHD3, SRCIN1, TPGS2, LTBP2, NOP10, ATP6V1G1, MRPL28, SQSTM1, TRMT5, EMP2, XRCC4, PDCD10, B4GALT2, MRRF, FBXL6, SNRPB2, SLC39A14, CIB1, CHSY3, PCK2, RPS19, SSR4, IMP3, MYG1, RPS6KA4, ZNF513, SNW1, KCNJ8, AIRIM, RBL1, GTF2B, UBL5, CELSR2, CHMP6, JMJD6, TNPO1, FKBP3, MPHOSPH6, MPDZ, EDF1, GAPDH, MRPS18A, OGFOD3, SMDT1, NR1H2, RPS3A, BEND3, RABIF, SLC19A1, ZFYVE21, CSE1L, SNRPD1, COX7A2, MTR, ESS2, WASHC4, RANBP1, SLC25A5, AHSA1, PSMG3, CAMSAP1, ARCN1, CCNB1, RPS5, SLC2A12, PSMD12, RGL1, PPIH, RPL21, PTPRA, ATG3, RPS9, C1QTNF1, PIP4K2C, DNAJA2, OCRL, CCNT1, HEATR5B, NBEAL2, VTA1, TAOK1, CSKMT, ESD, ACVR1, PFDN4, SHPRH, PLEKHG1, FAABTP, SPCS1, TPRKB, CLSTN3, HAUS2, EXOSC7, AIMP2, VSTM4, PDF, EZH1, ACSL3, HGF, C22orf39, SNX24, NHSL2, NKIRAS2, PLA2G15, PEX11B, ADAM33, DENND5A, CSNK1G1, RFX3, NOC4L, WDR62, NOP53, MRPL18, RPS14, LAMTOR5, PDCD2, RUBCN, PIN1, ANOS1, NIF3L1, PTPN6, POLR2H, DNTTIP1, HIKESHI, GABARAP, KIAA1143, TBX20, PXMP2, MAP3K14, PAPSS2, RASAL2, TFIP11, IPO7, SLC25A11, CSTF2, PTBP2, TBC1D1, AK3, IST1, KARS1, CASD1, RPL30, SF3B4, MRPS11, STOX2, SRI, ANKLE2, LACTB2, KHSRP, LYRM7, QTRT1, HYAL1, PEF1, PHLDA2, KLHL18, USP31, NUP88, MSTO1, TOR1AIP1, HARBI1, TMEM67, INTS15, DDA1, CPNE5, CRNKL1, TMEM184C, MRPL39, TTC14, AHCYL1, SPATA20, STON2, COPS8, SUPT4H1, NGDN, AMPD2, CHRAC1, HYLS1, USP53, EOGT, OTUD5, H2AZ2, MRPL27, KPNA6, FAM241B, PAGR1, RPS20, CTBP1, CTNNBL1, OPA3, SV2B, GOT2, NME2, FREM3, ARL4D, POLR2C, ATP5PD, RNF19B, OSGEP, NDUFB9, RPL7, MRPL58, EPHB2, HINT1, HEATR5A, BORCS6, AKT3, RCL1, FARSA, BAG6, SCYL1, POP7, IDH2, HNRNPAB, DCAF15, HAX1, RPL27, SCAP, RWDD2A, CD164, TMEM144, DPF1, NME7, SEMA6D, HEATR3, RPL36AL, WAPL, PGLS, NDUFA6, SDHAF3, ENDOV, DCTN6, TTC9C, WDR6, OTUD3, CDV3, PPP2R2A, DPY30, TTC39C, SYT3, FNTA, RPL19, PLCD3, IAH1, GALNT14, ABHD17A, DCUN1D5, CDC123, MEMO1, ALYREF, KBTBD11, ATP5F1C, MRPL20, ERCC1, ANGPT1, CWC15, PIGN, COQ3, GPATCH3, ASAP2, CYC1, SAP30, YRDC, MCEE, RNF7, CXXC1, ANKRD44, BRWD1, RAB24, SNRNP40, TSC22D3, EXOC3L4, FHIP2A, SERPINE2, PDCL, MRPL21, TMEM59, SAV1, MRPL9, SPTBN1, APRT, KAT6A, TCAIM, ARHGEF1, PIR, SRRD, MLH1, LSM3, RNF41, S1PR3, DSCC1, ARL1, ATRNL1, SRSF9, COQ9, RMDN3, NFIC, GBE1, ZPR1, UCHL3, RPL18, ANKRD52, USB1, SGTB, POLE2, TSPO, RGP1, DDX56, TARS1, RPL34, SLC41A1, HSBP1, MME, ITGA4, MOB3B, GLOD4, AFF3, ANKIB1, EIF4EBP1, PIERCE1, UXT, RPL36, FARP2, PSMB4, SF3B5, MAGI3, FAM120C, SLC35F1, DCTN3, SCCPDH, RFC2, THAP4, TRPC1, BCDIN3D, C1D, TOM1, BLOC1S2, SMPD3, EIF3M, FABP3, FBXW4, PLPP1, SIX4, EIF2S1, ACOT8, PLGRKT, DNPEP, BLOC1S6, NDUFA2, GTF3A, ALKBH1, RPL11, CCDC12, MRPL14, NDUFA9, IMPACT, LYSMD1, MOB3A, ISOC2, CYB5D1, LRIG3, EIF3D, MRPS34, SNX17, ZFHX2, FAM20B, ADAM12, POMP, RECK, UQCR10, GNB1L, TRAF5, FH, KIAA0319L, RBKS, SAMD4A, NFXL1, RPL3, ABCC4, BCAS2, UBOX5, PRRT3, CISD1, CHCHD2, MTX2, SCAMP4, DYNLL2, RABEP2, OXA1L, MBTD1, NUDT6, RING1, RPL22L1, PDZD2, EPHA5, COX18, SNAPIN, NCK2, PSME1, RPL8, PSMD8, STK24, SEC22B, SYNGR2, EIF2B1, TCEA2, ALAD, DNAJA1, MTX1, ACTR3, VDAC3, INTS14, CCDC149, BMP3, GNPDA2, EIF2B3, PIK3CG, PPIL1, EXOSC10, YWHAE, IL1RAP, MFF, COA6, ZNF639, MYC, SNRPC, RPL37, GUK1, DUSP23, ATP9A, FBXO42, IKZF4, INPP4B, UTP11, CHCHD10, NSMCE2, ZMYM2, MZT1, KLHL2, DRG2, TIMP3, BUD31, MTHFD1L, AIFM1, HMGN1, SOCS7, CRYBG3, LPIN1, TOMM20, SNRPE, RPS16, EXOC5, RPSA, EIF4E2, KGD4, BUD23, PPDPF, ERI3, SOD1, PSMC3, TMEM186, EXOSC2, VPS52, FAM193B, COPS7A, NBAS, PRELID1, DYNLT1, NDUFB3, MRPL34, SUDS3, TRUB2, NDUFV1, CEP97, MED27, ITGA8, POP5, ATP2A2, PDPK1, MLLT3, PCDH1, GTF2H5, OTULINL, DRG1, ZMIZ1, SDHB, COL12A1, MRPL16, MACROH2A2, UBTD1, PITHD1, TRAPPC13, ELP5, EMILIN2, HPS5, TOMM22, RPL35A, NUDT1, GEMIN7, WSB2, MRPS33, ADGRA2, HEXD, UQCRFS1, PSMB1, LRRC47, DUS1L, KATNA1, GOLM1, DDX21, SLC1A1, SUB1, PKM, CCAR2, RPL13A, PSMD5, MTLN, SLC16A1, MED18, EEF2K, USP20, SHMT1, CCBE1, PTRHD1, THBS2, USP39, TERF1, FBLN5, NUBP2, MRPL40, SPAG7, WWC3, RNF141, ZC3HC1, PRMT1, AKR7L, CRIM1, HMG20A, FAIM, ELOB, TRAPPC8, RPS8, ZBTB1, ELAC1, NELFE, DPP8, TUBGCP4, AGPAT2, CLDN12, UBL7, MRPL46, PRIM2, MRPL41, PMPCB, PARK7, ADAMTS17, SAMM50, GPD2, UBE2Q1, TMEM184B, RPL14, RPL23A, NAPB, CDC42BPB, RBM33, CCT7, ZFYVE9, TPRA1, ASNS, LGALS1, BMF, PRDX3, GPN2, TERT, PBRM1, ODAD3, TCF15, PFDN5, BAZ2A, MRPS2, NAA38, COPS2, CACUL1, NME6, UTP15, WDR18, GRPEL1, CCDC22, MRPL50, ACBD4, BCCIP, GRAMD1B, TIMM13, OPA1, RAPH1, PXK, ACBD6, TTYH2, RALGPS1, EIF3G, RPL38, CSPG4, PTCH2, NHP2, NIM1K, RPF2, PSMB6, MRPS15, RPL31, KLHL15, EIF4A3, RHPN2, IMMP1L, SKIC8, ATP5F1B, ZZEF1, FLVCR2, MED25, RPS13, CPSF3, CDC26, BYSL, CDK5RAP3, DDR2, AP4M1, CRYBB3, METTL27, PTP4A2, SNU13, PPP1R14B, METTL25, CLPP, MICOS10, THOP1, ABITRAM, DNASE2, AP2S1, UQCC2, MRPL38, LFNG, EXOSC1, PSME3, SF3A2, TCEA1, NDST1, GADD45GIP1, ARHGEF10, COA4, RTCA, WDR12, WARS2, FZD4, AS3MT, ALKBH6, MRPL37, PNO1, MRPL4, YBEY, DDX54, ATP5MC1, NEK1, FTSJ1, MANBAL, ETV6, POLR2E, LHFPL2, TMEM258, ACTN2, ORMDL1, ATG12, HMOX2, RACK1, CSNK1G3, CLCN3, GCA, HOOK3, DIS3L, C2CD3, OTUB1, ZBTB34, UBE2G1, ACVR1B, COMMD1, SLC9A6, PSME2, NIPSNAP1, PRDX5, ILF2, UBE2H, ENTPD6, RPL5, PRPF38A, IKBKE, RPL13, KLHL31, LSM1, LRATD2, NFKB2, NXPH2, MICOS13, NECTIN3, PSME3IP1, TASOR2, FOXK1, C19orf25, LAYN, HSF1, SDR39U1, UQCRC1, AP1B1, DERA, BIN3, BICRAL, UAP1L1, ECI1, CAPZB, INPP4A, SMARCAL1, EMC9, ATP6AP2, GOLT1B, UFSP1, PTGES3L, NTHL1, TRAF4, POLB, GMPR2, ETHE1, SLC12A2, FAM171A2, UBXN1, PSMB5, TFG, TAPT1, PRCC, CEP20, EIF3L, PSMC4, PSPH, DUT, ZBTB8A, RITA1, TBC1D9B, DYNLL1, LRIG1, PDE3B, MAD2L2, MAF1, ADAM22, ATP11A, NSA2, GTF2E2, PCMT1, IPO11, FSD1L, PSMD10, ACTMAP, HEPHL1, RPL26, BOP1, CFAP20, SRP54, GMNN, CDON, RAB1B, THOC7, NONO, DNAAF19, CYP2U1, TPM2, POLE4, VDR, FBXO5, SCUBE3, PEA15, MRPL12, TTC1, C19orf53, OCIAD1, APBA1, POLR3F, MRPL15, MRPS14, PPFIA1, CBLB, SVBP, GINS4, RPS23, MPST, GNL3L, IFT46, RAN, RPS28, ADAM11, NPTXR, TENT4A, DECR1, NQO1, SEMA5B, TMEM242, MRPL11, ANKS3, PTPN23, KPTN, SLC26A5, PLA2G4A, POMT2, EEPD1, TCP1, RPS4X, NIFK, IFT20, NDUFA10, RNF126, STEAP2, TMEM150A, RAB8B, TMEM70, NDUFB4, UGT8, KIF13B, MPHOSPH10, SGCB, MFAP1, TMEM200A, RAB11FIP1, CCDC82, PSMC2, NUS1, ILK, SNRPD2, CHMP2A, ST7L, CCDC25, PALS1, CLPTM1L, ZNHIT1, SMG9, EIF2B2, PLEKHH2, NTMT1, HAUS6, MRPL43, CHMP1A, PHPT1, CNOT1, PLEKHA8, MAZ, TOMM6, MRPS21, DNAJA3, LMBRD1, OTUD7B, CUL4A, OLA1, ORC6, GSTM4, ZNHIT6, UBE2I, FARSB, RFC4, CRYM, GALNT7, LSM7, APPL1, KIAA1191, RRAGC, TRAPPC5, P2RX7, ITGB4, PHF2, C11orf58, NIP7, KDM7A, POC1A, MRPL45, ST8SIA6, SLC35B2, COPS5, YEATS2, EIPR1, TRA2B, CCNQ, TPCN1, PDE2A, MCRS1, SAE1, COPS4, ARL2BP, PECR, SLC39A11, EIF3E, UBE3C, RAD51C, KLHL24, ZBTB4, ACADS, IRAK1BP1, GRSF1, TTC17, EIF1AY, SMG6, TMEM223, TBCB, RPL4, NDUFAF1, CHCHD5, PTGIS, KCNQ4, SMYD2, TMEM150C, ABHD18, CFDP1, PANK3, CSNK2B, ATP5MC2, EIF3F, GLRX3, VCPKMT, RPL7A, EIF3K, ATP6V0A2, DHCR24, CDPF1, ELOVL2, COG7, TRAK1, NEK7, PFDN1, LOXL2, EIF3I, ITGA1, CCT8, ATP6V1F, ATP5F1E, TXN2, RPUSD2, EFS, ALKBH4, LRWD1, RBM18, PRCP, ZNF706, PSMA5, DLG5, ARID1B, PSMC6, MYOF, SYVN1, MRPS16, NSMCE1, GSTO1, MYSM1, RB1, GFER, MMAB, DSTYK, VMA12, ATP23, FHL3, AFTPH, MYO9B, AVPI1, TCTN3, NAA10, KIF14, CRCP, NAGA, TRIM62, TAF7, METTL17, RBM8A, RAB34, EMC6, BNIP1, APLP1, TMTC2, COX6A1, ARHGAP23, UCHL5, UBLCP1, RAB35, GNG5, NRF1, RUFY2, ELOC, ARPC4, RRP8, CDKL2, SEC61G, PTRH1, PARVA, NOSIP, FDFT1, BOLA1, POLR1H, HYPK

Column: 12864_2023_9334_MOESM8_ESM.xlsx-Module_3_brown-gene_name
Genes (1010): CAND2, ISCA2, SERP1, CUX1, ACAP1, TMEM169, RIPOR1, SUGT1, GFRA2, GTF2E1, TIMP1, TNIP1, VCL, GLIS2, LZTS2, ARF6, FKBP15, DLL1, NLN, GART, NDRG3, TSC1, TRMT61B, SH3RF3, HSPA4, WWOX, ABHD17B, ELAVL1, ACTR6, PAFAH1B2, IRF3, ERP44, STK33, TOMM40, ZHX3, MOB1B, VPS41, NCOA1, DESI2, ZNF217, ZNF367, CNIH4, PPP1R21, NUFIP2, SF3B3, CSDC2, MAMLD1, QSER1, MAN2C1, VPS37C, UBQLN1, TMEM120B, POLR3H, PIGC, MGAT4B, SH3PXD2B, ALG3, RNF144A, ZFPM1, RASSF5, STX5, CNP, DRC2, ELL2, SLC35B3, PAK2, ALDH6A1, NUDT9, PSMD11, SAR1A, PRKAB2, CDK2AP1, ADD1, GARRE1, ATXN7L3, BBOX1, CRKL, S100A4, NCAPD2, SLC68A1, METTL4, LIN54, DNAJC12, DOLPP1, PLA2G3, ZNF687, POLDIP2, ATP5F1A, GPD1L, RUNX1, VPS18, IPPK, EEIG1, E2F4, ZNF644, USP50, SPRY1, QKI, RAB27A, SH3GL1, B4GALNT1, MTMR7, ACTR1B, EHD4, CMTR2, RASSF7, TTC13, C2CD5, JPT2, PPP1R18, FBXL4, WDSUB1, FRMD8, RER1, MARK4, CAPN11, RIOK3, RAB40C, MANF, SCFD2, SDF2L1, C11orf65, MTPN, OSBPL5, HBP1, XPO6, HDHD5, WDR25, DNAAF6, NPEPPS, HOGA1, MACROH2A1, ADCK5, CDH24, PIGA, CAPRIN1, LASP1, MXD4, GNA13, MBD6, SCAF1, CEP162, ACAD9, CISD2, SLC17A5, HNRNPDL, XRCC2, PNPO, HDHD2, PLD2, KAT14, MED13, MASTL, THUMPD1, KCTD10, SMAD2, MIB2, ZSWIM6, CARD9, CNN3, KANSL1, RNF38, ZEB1, FAM76A, IRF2BP2, MAP2K6, HIBCH, SNX2, PHYKPL, IER2, PCSK4, NBL1, BCAS3, NMNAT1, ATOH8, VAMP7, MEX3C, VPS53, PPP3CB, EIF4H, UBTD2, METTL8, MLYCD, SMIM14, NFE2L2, PCBP4, RAD21, ESPNL, LIPT2, TADA3, CASTOR1, SPRYD3, CIC, EIF4A2, RHOF, MVB12B, GRIK2, ORC5, TMEM216, AP3M2, IFT81, WASHC5, TCF20, AKTIP, RRM1, DCBLD1, SMARCE1, ZBTB39, KCTD13, ZNF865, DPF2, OGDHL, HGSNAT, DGKH, CRY2, KCTD12, UBFD1, PICK1, TAF5, MIDN, ERO1A, SLC39A10, ERP29, ARMC10, SPOCK2, ZBTB22, SCN8A, ANKRD12, MYNN, WDFY2, ODF2, CFAP263, BTG2, YKT6, PPP2R5A, MATCAP2, CLASP1, MSL2, PPP6R1, AZIN1, GMPPA, STARD7, SDF2, SYTL1, IRF2BP1, SYNCRIP, RNF11, SUMO1, NACC1, RAD23A, DPH7, PSMF1, WDR47, MREG, WDR13, DACH1, IFT88, FBXL5, CYB5R3, TICAM1, LNX2, CDCA4, SCAF8, AGTPBP1, MBLAC1, DISP1, CLUH, TSHZ1, ARL4A, CTDSPL2, PXN, NSF, TAB2, PMS2, GATM, EIF4EBP2, RAB3GAP2, C1QTNF7, ACTR1A, GMPPB, CRYL1, DRC11, MAPKAPK5, DTX3L, RECQL4, LIMD2, ARIH2, CACNA1G, TMEM238, USP10, BPNT1, FAM219A, ATG7, STK39, CPNE1, AFG3L2, EPN1, AIP, NCDN, UBE2G2, PRKAR1A, ARHGAP12, LRRC71, ZBTB26, ACBD5, PTPN9, CAP2, AP5M1, DDX41, TEPSIN, DBT, GLYR1, SHC1, KBTBD4, YAP1, NFIX, GEMIN2, MRTFA, CDC42EP5, SH3BP5, IFT122, CCDC134, AK1, TMEM127, ORMDL2, BAK1, ACADSB, STARD3NL, UPF1, LIN52, NPR2, YOD1, FILIP1L, CDKN1A, GRB14, SPAG17, LRRC58, ZNF609, NR3C2, STXBP1, PPP5C, FDX1, NANS, LRRC75A, ALG8, RABGAP1, ARG2, ABHD8, C1QTNF2, TES, BTD, PDK4, GOLPH3, NXNL2, TMEM183A, HIPK1, GNG10, YTHDF1, ABHD4, HCFC1, SYAP1, KHK, YPEL1, TEC, SIK3, SNRPA1, ZBTB2, TRIM25, AAGAB, NHERF2, PES1, TTL, GPATCH2L, TRAF7, MSX2, PRPF31, ZNF346, PTK2, STX18, PRMT9, SLC25A19, RNF2, PMS1, RANBP3, ZBTB14, PLRG1, FOXO4, NAAA, DNAJC11, CHDH, CFAP61, INTS3, TESK2, LMO7, ACOX2, MPI, TNPO2, TPST1, EIF4E3, BICD2, FPGS, TIRAP, IRF6, ST14, MAPRE2, TMEM63A, ZCCHC4, ATP6V0B, ZBTB45, TMEM151A, ATP10A, TLE5, BORCS5, DDRGK1, LARP4B, HPS6, ARL5A, TELO2, SLC30A6, EIF2B5, CCDC61, TRIM28, BSND, C22orf23, SLC7A5, CRTC1, DNAJB14, SCN3A, CSNK1G2, LYPLA1, TRIR, TBC1D20, TTLL1, KDM5A, FBXO46, C18orf32, CPSF7, UBE2Z, SLC35A4, TMOD3, PITPNA, TIMM17B, TYSND1, DLD, SP4, CTTN, TMEM100, B3GNT4, DCP1B, MAPK3, COMMD3, SFT2D1, SLC67A2, ARHGAP17, PPP2R2D, EDC3, KRAS, PITPNB, TMEM106A, CEP104, AMZ1, TUBG1, RUNDC1, CHD1L, PRSS57, ANAPC7, PGM2, PIGP, PSTK, FOXO1, CTDP1, COQ8A, GTPBP3, FOXP2, VASH1, KCNK15, FOXK2, ABL2, CSNK1D, POLR1B, AQP10, CCDC127, MIER2, TLK2, CCNB1IP1, RAB14, SPR, DQX1, ALG12, KAT7, PLPBP, TFE3, ADNP, SLC38A6, RMND5A, GTPBP1, CNOT6L, CPLX1, PLEKHF2, DMWD, SFXN2, KAT5, IRS1, AMZ2, SPATA4, PAQR3, SMCR8, DNAJC28, QPCTL, RAPGEF1, UNC119, AKR1A1, POLR3E, RIC1, ARSJ, TCN2, PYGO1, ALG11, ZYG11A, YIPF2, CLNS1A, ACOX1, SLC11A2, CAMK2B, CENPO, ALG5, NTAN1, USP49, COPG1, SAMD4B, CIMIP4, VPS4B, HECTD2, ZNF319, ZW10, VPS72, RCN2, ENOSF1, TWF1, SRD5A3, DHDDS, PARP16, YWHAQ, LSM12, OSBP, GTF2H4, VPS36, MGP, USPL1, GDI1, CACNA1A, ZBTB9, CLTB, EMC4, ZC2HC1A, MGRN1, ANKRD53, SKIC3, BAG5, PPME1, RAP2A, C5orf24, MMD, UNC119B, ALG2, SART3, TRABD, HIVEP1, NPHP4, ZDHHC8, NOD1, RNF185, CAP1, PFN2, CUL4B, PTGR1, EXD3, PFKFB4, MINDY3, RPIA, LRRC43, KLHL8, STAT3, PDP2, ARPP21, SPHK2, PHAF1, L3HYPDH, GATA4, RAB9B, PRICKLE1, SLC71A1, TRAPPC9, DECR2, SIN3A, AUP1, DNAJC5, TRIB2, BOK, TMEM50A, BAZ1A, GAB2, GTF3C4, GABARAPL1, STX4, DRAM1, ATP6V0D1, AMBRA1, TMEM35B, ATP6V0E1, KRTCAP2, RHOT2, CNOT6, ATG13, TOX, CBR4, PRRC1, DOK3, FEN1, TP53, AAK1, ADNP2, SOS1, SHFL, PTPN11, MEST, PELI3, AFG1L, TAOK2, KIAA0040, NF2, KIF2A, TEF, SUPT16H, DTYMK, ASB7, TMEM60, SOBP, ANKRD49, TP53INP1, CHST11, ZBTB12, RBBP8, MIIP, MORC2, PRDX4, INPP1, UNC50, EIF4B, NOLC1, VDAC1, CDC37L1, MVK, INHBC, MYD88, NMRK2, KLF3, RPP14, HOXA6, TOGARAM1, LACTB, CCDC28B, ANKRD40, TAB3, BCL9, DRC12, ADK, HOOK1, RAI1, AP2A1, CCNY, PRR16, EMC3, HSDL2, GTF3C3, TMEM18, NAA40, CFAP43, ACADM, NADK, DLAT, BAP1, TRAPPC2B, MYCBPAP, DNAH2, TTC27, DIAPH3, RAB5B, TXLNA, ARMC5, PPFIBP2, CTNND1, RXYLT1, SAXO6, GIPC1, GNG12, NFKBIB, KAT2B, ZBTB44, GNE, TTC33, ZC3H10, FAM114A2, ELK4, TBCCD1, EPM2A, SHROOM2, NELFA, NFATC3, KIF3B, MTHFD1, ODF2L, HPRT1, PRPS2, WIPF2, NECAP2, DCX, GATAD2B, TGFB1I1, GBF1, UCK1, PIGF, PLEKHF1, CCDC81, TSPAN13, RASSF3, METTL14, TMEM33, RNF139, MAFF, FZR1, LMOD1, PABIR2, USP14, C1orf198, ICMT, ZNF576, BTF3L4, ZNF362, PRDM10, UGDH, CDC16, GABPB1, RRAS, GARIN1B, SP2, PRDM5, KLHL14, ATG4B, ACADVL, PCYT1A, BAG4, FUBP3, MRPL10, SMIM3, VTI1A, EMSY, SLF1, TM2D3, CDC42SE1, PARG, CCNI2, GFPT1, FLII, UBXN2B, DBNDD1, BTBD7, UBP1, RPL7L1, ALG14, PPP4C, IFT80, CRK, DUSP10, MEX3D, PDLIM7, DLEC1, HASPIN, GTF3C5, PARD6B, THSD7A, RLIM, VPS35, MESD, DENND6B, CACNA1B, TGFBRAP1, SIAH1, CHST13, SLC25A36, TOLLIP, HIRA, EIF4G2, SLC35F5, CTDSPL, LZTR1, RAB5A, ADGRA1, ENTREP1, KLF11, FLT3, BRIP1, HMCES, BCL2L13, PGRMC1, ARHGAP1, SRM, CTDSP2, ZBTB33, HDLBP, DDX23, PLEKHB2, ZNF408, TBC1D10B, CYB5R4, KLHL5, DHX33, PHC1, CASP2, CGGBP1, FKBP11, THAP12, LUZP1, NRAS, NKRF, TAFA2, ELMOD1, PEX14, SOS2, TSEN54, SAP130, FBXW11, SLC66A3, RIT1, EFR3B, IPO13, RCOR3, GPS1, NR2F6, AKT2, OGG1, PLEKHM2, EXOC8, MUL1, PFKL, PURA, SMNDC1, NSDHL, TFPT, PRTFDC1, KCTD2, CDK18, WWTR1, TFB1M, LRRC59, FEM1A, FLOT1, MAPK6, SESN2, ZNF581, DCUN1D1, PRXL2C, CCN2, ECM1, ST6GALNAC1, LYPD1, NCF4, CEP83, TARDBP, SCLT1, B2M, C10orf88, RNF111, NOVA1, NCBP1, ASB8, RBM15, PTBP3, EPPK1, SEZ6, ANKRD13C, SZRD1, RAB41, IFNGR2, RNPEPL1, PKLR, PIP4P1, ANKFY1, GINM1, LRRC42, GUF1, EMC8, POLDIP3, PICALM, GRIPAP1, DYNC1LI2, BBOF1, RAD17, TMEM51, RO60, LMNB2, VGLL4, NEK6, STK40, TK2, DIMT1, SMAD3, DMAP1, PHF13, CLTC, BBS10, RIC8A, SLC2A4RG, CAPN7, STRN4, IRF5, MXD3, TRAPPC1, KCNJ10, UBAP2L, NAPEPLD, BLZF1, IMPDH1, FAM168B, UBL4A, CXXC4, SIX5, NSD2, ECRG4, ZNF804B, ABHD14B, CC2D1A, CDK12, EFHD2, FKBP7, MAML1, DCP2, BRAP, CCNL1, MOB3C, FBXL13, RABL3, USP11, CYP27C1, WDR70, UBTF, DYRK2, INVS, ACTN1, EXOC4, RRN3, SAMD11, ADPRH, COPA, MSN, LIX1L, SMUG1, CHTOP, NHSL3, DONSON, MEAK7, POLL, ARFGAP2, NPLOC4, DVL2, PTPA, CSPG5, STAT1, PIEZO1, RAB22A, ARMH3, TRMT2A, RETREG1, GCLM, SSR2, AFG2A, LONP2, ZSWIM5, TMED1, SUGP2, PLPP7, ZFAND2B, NAPRT, ABT1, SRF, TWF2, DBNL, SMC1A, INCENP, TMEM61, PADI2, LDLRAP1, ABL1, SLC25A46, RBBP5, DDX5, GRAMD1A, PSKH1, DTX3, MSL1, TRMT11, ANKRD13A, FAM110B, TRPV3, NLRX1, NAA30, FBXL7, TCEANC2, NSUN6, PRDM2

Column: 12864_2023_9334_MOESM8_ESM.xlsx-Module_4_yellow-gene_name
Genes (726): OS9, HIP1, TMEM231, DACT1, FLRT2, FBLN2, EXOSC3, PRKCZ, APLNR, PDHB, NINJ1, GALNT1, ZC3H12B, EPHA3, PCYOX1L, OTUD6B, ARHGAP31, DENR, MBTPS2, TSTD2, TMED2, LEMD3, SHANK1, YAE1, PHF8, AVL9, SMG7, TAF2, CDS2, KDM2A, LBR, GNL3, ERMP1, SURF2, ARRDC4, CDC27, REM1, TBC1D7, ARL16, TIMM9, PLEKHA6, CRB2, P3H1, PRTG, RNF216, LNPEP, ARHGEF6, CKAP4, RAB20, ZNF646, ASB3, MIB1, DLC1, TMEM9, PTPN2, ZNF395, HDX, CREBRF, FBXL18, USP4, TM9SF3, ASTE1, COMT, PDS5A, DNAAF9, GALNT16, TRPM7, SRGAP1, B4GALT1, ITGB1BP1, RFX1, LYSMD3, ZNF407, RBPJ, RPN1, SHROOM3, PDSS1, MAP3K2, SAMD8, ACSS2, CDC42BPA, SP1, ITFG1, FKBP9, FIGNL1, PXYLP1, SLC39A9, CYBC1, SEMA3B, RP2, PDGFRB, HIPK3, BTBD1, ESYT1, DENND5B, TACC1, PAQR7, RHPN1, ABTB2, MFAP3, TBPL1, TEX2, ALKBH3, PPP1R10, TSPAN31, DDIT3, METTL25B, TBC1D2B, ADAMTS5, ITGA6, LMF2, LGR4, MARVELD1, SLC43A1, STXBP6, CINP, PLXNB1, MKNK2, ATP5PF, BPNT2, MIER3, TMEM87A, EPRS1, SOCS5, TBXAS1, DICER1, CCDC71L, TXNL1, TUFM, ST7, ZNF148, LINGO3, FARS2, GALNT2, VANGL2, ASTN1, SERPINH1, ZNF592, PAN3, CDIPT, ZSWIM7, TYRO3, ANTXR1, TOR1AIP2, TRDMT1, FNDC3B, SNAP47, BICRA, EMC2, KCTD6, RPTOR, ZDHHC15, ABHD10, IREB2, RPP40, ABCA3, TMEM106B, ABCD4, CETN3, P4HB, GNS, PSMG4, ELOVL1, MCOLN1, ZNF507, POLH, BSG, LSM6, PDSS2, TGFBR1, RBM34, SLC38A12, TEFM, FAM234B, EXTL3, PACS2, MTRFR, POP4, SPPL3, SERINC5, C7, ULK1, B3GALNT2, MYO5A, DNER, NNT, SFRP1, NIT2, NFX1, MGST1, PHTF2, LMLN, BCR, MBIP, RPP38, TMX2, TBC1D22A, HACL2, PYROXD1, KIAA2013, C11orf97, SELENOS, PPP4R3B, RREB1, SNAPC1, TMUB2, CDH1, NIPAL3, NOL7, BCL9L, PAIP2, IFT25, IQSEC2, RPP30, MYADM, MRE11, NAT14, PXDN, MCM3AP, LRP6, KXD1, ERLIN2, CD151, CDK5RAP2, KLHL3, TFPI2, TOR3A, E2F7, COLEC12, ZFAND6, AGBL1, FNDC4, SESN3, PPCS, LRP3, SETBP1, RPF1, LATS1, PRAF2, GAREM1, SHROOM4, MATCAP1, LPGAT1, NPC2, GRK6, JAM3, NDUFAF6, ETNK2, YES1, DKC1, AMMECR1L, ZNHIT3, NADK2, MAK16, RAB33A, SLC35E3, MTURN, CYB5D2, AKAP1, LDLRAD3, TCF3, PDIA5, RTN3, YEATS4, MAN1A2, MTM1, LARS2, PTPN4, UQCC5, PPM1F, KIF1C, TAMM41, MAPKBP1, PLCD1, ABR, USP24, ZFHX4, CYB561D2, ARPC5L, MINDY2, TTYH3, LMTK2, PIP5K1C, MARF1, WNK3, PLOD3, EMG1, MRC2, CASKIN2, NUAK1, EBPL, SDC2, OLFML1, LIFR, LEPROTL1, EVI5L, CD81, IL6ST, CSRNP2, PIGM, CCNE1, TMEM218, PTDSS1, TGFBR3, PTK7, INPPL1, CCDC43, FGD1, ARL8A, SMO, ARSA, MLLT1, DNMT3A, RBM48, P2RX2, ARHGAP35, OXLD1, ST3GAL6, UNK, CSGALNACT2, DGAT1, GTPBP8, MRPS6, SCARA5, FZD6, SUN2, TBK1, DHX30, TMEM259, ERG28, TRIP12, MRPL1, HMGB2, PITRM1, B3GALT1, ZNF516, MTSS2, PGM3, RABGGTA, SIPA1L1, AGRN, AFF4, CPAMD8, SIGMAR1, CPD, LMAN1, NR5A1, IKBKB, CERS2, CILK1, RTN4IP1, RNF166, SAMHD1, COQ7, NID1, POFUT4, SCRN1, ANKRD16, KLHL20, LRP10, TMEM98, LSM5, TDRP, RFLNA, DHTKD1, EXT2, NUDT3, FRRS1L, TMX1, SCAMP2, CADM2, RC3H2, CDK19, SLC20A2, ABCD1, SPOPL, SNX3, NFYC, CREBBP, CRTAP, UBE2O, MED15, OSGEPL1, PCSK9, FMNL3, ZMYM3, PLBD2, PRKD3, P2RY2, MIGA2, PSMG2, ADCY7, RNF44, TMC7, NUP98, CFAP36, CRIPT, TECR, NOL11, BTRC, FURIN, ACVR2A, FMR1, PGM2L1, GNB4, TIPRL, TIMP2, PPM1D, ADCK2, RAB23, PPP1R37, RALGAPB, PYGB, ITGB1, CD37, FOSL2, SERTAD2, ERBIN, FBXO4, TINAGL1, LPIN2, TRNT1, RGS19, NRM, TMEM143, ZDHHC9, TRIL, TTC28, SFT2D3, MTMR8, AIDA, THAP1, BCAP31, TMEM181, AXL, CWC27, POMK, CDC50A, GPR135, ZNF618, MEF2D, SLC38A9, TBC1D4, OGDH, SIRT7, CACYBP, BMP5, SLC39A7, CCDC47, C1GALT1, NBEAL1, KDM1B, RC3H1, DDR1, LAMC1, CELF1, SORT1, TMED8, TMEM47, RBSN, CDK7, FICD, UBXN7, ADAMTS4, SLC35A2, FNDC11, RASGEF1A, C5orf15, GFRA3, RAB11FIP5, TMEM106C, NANP, TMBIM6, BACH2, AXIN1, LAMP1, FOXN2, DNAJC19, FAM76B, MMP14, M6PR, COQ10B, IP6K1, ADRA2B, YIPF6, CLSTN1, ARID1A, RNF169, SIRT6, SGMS1, SLC30A4, ZDHHC5, AMOT, SPRED2, ACP2, SYNGR1, DENND11, LMAN2L, ADAM10, VKORC1L1, IDE, ABCD3, TGFBI, ARRDC2, PPTC7, RPS6KB2, CALCOCO1, PKN1, ZCCHC9, OSBPL8, XYLT2, BAHD1, FLNC, ELK1, PANX1, SPECC1, SREBF2, SSH1, SEC61B, TAPBP, TMEM164, ASH1L, RAB9A, GUSB, CCDC137, SLC35F6, TBC1D25, GPBP1L1, DPYD, SEC16A, UBASH3B, VPS37A, LRATD1, PGAP4, NPEPL1, MAN1A1, CEP15, ATG16L1, EMC1, CDK16, PUS3, RECQL, BACE1, TEAD3, ASAH1, GATAD1, ZNF518A, TRIM33, IL17RA, EPHA4, KPNA5, NUP42, SEPTIN2, BLTP3A, TCIRG1, DTWD2, ELF2, MRTFB, TSLIG1, SMG5, ASF1A, SUSD6, STARD13, PLEC, LIMK2, B3GALT6, GLG1, PDGFD, ADIPOR1, BRI3BP, NR2C2, SREBF1, FRS3, SYNRG, NTAQ1, ADPGK, MAP4K3, CCDC93, PLEKHM3, DENND4C, PDE6D, BNC2, GPC6, ARL6IP6, EFCAB14, POT1, GPX8, NUMA1, MSANTD3, KAT2A, MECP2, ARHGEF2, EDEM1, SCPEP1, TMEM141, DTNA, IARS2, ZDHHC17, CCSER2, GPR153, THOC5, LPAR1, IFFO2, CCDC85C, DGCR2, TEK, PRKCSH, WDR26, MTCH1, PRKAR2A, TMEM250, MGAT4A, RARS1, TDG, MIEF2, MCC, SNRNP48, ST3GAL5, DIP2B, SIPA1, SPOCK3, PTP4A1, DNAJC21, AGPAT3, AVEN, TET2, SLC22A17, SRC, ERI1, CDH22, DTD2, WWC1, GPBP1, CCDC83, PRR14L, HELZ, CMKLR2, GJC2, FYCO1, TRAM2, GGT7, POMGNT1, TSG101, WDR74, WNT9A, LYSET, ADAM17, NEURL1B, ARHGAP39, TWSG1, TEX10, ABHD2, LRCH3, SERINC1, GM2A, VMP1, ORAI1, PHC3, PSMC3IP, SCARB2, UBE2B, TIMM29, OMA1, ITCH, TNS2, LRIG2, PTPN1, ATG4A, CD276, IPMK, LRP12, SHLD1, UBE2L3, NR2C1, DDX10, TNS1, SLC16A2, CDYL2, DRC10, UBXN2A, C6orf120, PHYH, GPATCH4, FRS2, TMED9, TOR2A, CNOT4, GLI3, NEK9, NOTCH3, ELMO2, SLC35B4, SELENOP, APLF, MID2, RBM17, SMURF1, SBNO2, IGF2R, SEC23IP, JADE3, AMER1, AMPD3, SLC38A10, PORCN, MTOR, RIN2, SEC22C, HDAC2, RHOQ, PLPPR4, ATRN, DAPK3, ZNF654, KSR1, TNFSF10, RYBP, DAG1, TMEM135, KIF3C, TBC1D8B, PKD1, SLC38A2, SSRP1, TMEM94, TOMM7

Column: 12864_2023_9334_MOESM8_ESM.xlsx-Module_5_green-gene_name
Genes (680): DOK1, RALBP1, NOB1, CWC25, CIAO3, COBLL1, MOSPD1, PABPC4, TRMT1, SCAMP1, PNKP, CDC34, DOC2B, ME2, DPP9, CDR2L, ATP11B, DHX38, EBF4, BRIX1, NDUFAF2, ILKAP, SMC4, ZNF277, KIF17, DGUOK, STAR, PHETA2, IFT22, NR2C2AP, ATXN7L2, KIF24, CTCF, TOP2B, OSGIN2, PLEKHA1, MMGT1, LRRC28, NUP85, PNPLA2, ALKBH5, CASP10, GRK2, PREB, APIP, LIN9, PPM1G, CEP170B, GGNBP2, PRMT3, MTERF4, BSDC1, RNF170, KIAA0586, ADIPOR2, SAYSD1, EEF1AKMT3, MICU1, HDIP1, D2HGDH, SH3RF1, TMEM214, ABCF1, CIT, CAMTA1, LARP7, DOK7, SLC44A1, PACS1, PPP1R35, MTMR12, PARP11, EIF5B, DNMT3B, TMEM64, MCTP1, DBI, MFHAS1, ALKBH8, DDX18, PAM16, B3GNT5, TFAM, MED19, RSBN1L, PGGT1B, B4GALT5, FSAF1, SRP19, INIP, ANKZF1, CCNH, NCAPG2, NDUFS3, LMBR1, RNF20, CRBN, MEOX2, CENATAC, FAM185A, RWDD3, RIMKLB, USF3, SYMPK, CCDC91, COG4, IFT27, NOL4L, CYP51A1, PRKAA1, COG3, ZCCHC17, ZFYVE19, EED, DAD1, MAPK1, XPA, OTULIN, CSTB, MTRF1, TAF3, LRRC4, EMC7, SMARCA1, IGFBP4, PEX2, PDXK, ARNT, GPRC5C, PHLPP1, BCL7C, SLC35C1, MRPL35, ERGIC1, S100A10, ANAPC13, EHD2, TRAPPC4, RRAGB, ULK2, DAP3, TOB2, PANK2, UTP3, CUL1, RXRB, CCDC174, CFAP251, CCDC34, TYW5, SCNM1, TRMT10A, HERC4, CCDC120, MTRES1, MAT2A, SNX9, BCL2, RPL29, HNRNPA2B1, TLCD2, ELP4, SURF6, SMIM7, PPP2R3C, POLR2F, SLC60A2, GCHFR, IWS1, FAM241A, PLPP5, RWDD1, JAGN1, ETFRF1, RAD52, HMGB3, TRIM39, PGPEP1, PPP1R16A, ACYP1, GPATCH11, TATDN1, QDPR, DEPDC1B, ABHD11, SAPCD2, SLC25A28, ZBTB41, ANKMY2, SURF1, LRRC8A, HID1, CHIC2, SSH2, SLC25A14, PHF14, TP53RK, CWF19L2, ORC3, ATAD3A, SDR42E1, MAX, YWHAH, URI1, UTP6, ATG2B, KIAA0513, TBC1D5, MTRF1L, BRPF1, TMEM11, AKAP17A, NSRP1, BRI3, ADAMTS14, CIRSR, PPCDC, EIF2S2, DYNC1I2, NUDT17, THOC1, RAB7B, SMARCB1, GAS2L1, GPR85, NUDC, DOK4, EIF2D, SLC25A13, LEO1, NMT1, ITPA, TIMM21, MRPS9, MAP3K1, LRRC49, CARM1, PHKA2, NDUFA13, GKAP1, CCDC125, TRMT44, DDO, PRKCI, YAF2, PSIP1, EIF3J, STAM2, UPF3B, RFLNB, ZNF276, SLC45A4, PLAGL2, RWDD2B, TLR2, LETM2, KPNA3, DCUN1D2, KANSL2, NAA35, ACIN1, ATF1, KDM8, ARRB2, RDX, ERICH1, METTL23, LIN37, SNRPF, PAPOLA, FAM32A, GBA3, ENOX2, CAMK2G, PPWD1, APOO, AXIN2, FANCI, SMTNL1, C1orf35, SIK2, SLC39A13, NUP153, OVCA2, MKKS, C3orf70, KLHL27, HSPA9, WAC, DAB2IP, DPM3, SF3B2, TM7SF3, SLU7, COMTD1, PEX16, PARN, TAF8, ARHGEF3, TADA2A, MARK1, RBM41, UBR1, DEK, SSB, IFFO1, XAB2, STK35, CCDC112, PTRH2, GNL1, DNAJC8, ORAI2, WDCP, METAP2, CGRRF1, MPHOSPH8, R3HDM2, RSL1D1, POLR2I, GGA3, XPNPEP3, ERCC2, HLCS, BAIAP2L1, PUM3, KLHL11, RPP25L, HNRNPR, CEP131, HDAC6, NOP56, ADD2, TYW3, JADE1, ATP5ME, TBC1D9, FBXO25, FZD1, MMAA, PROSER1, RASSF8, SYNGAP1, IK, EHBP1, NDUFB1, PIN4, HNRNPH3, CHLSN, SLC25A30, ZSWIM4, S100A13, MBNL2, ANAPC15, LYAR, BRD7, DDX51, TST, GSS, FAM50B, RNF19A, NKAP, ARPC3, ZC3H12A, SEC24B, TTPAL, PHF1, TMEM107, IQCB1, PDAP1, PPIE, TAF15, VIPAS39, MCFD2, YIPF4, DNAJC1, WRAP73, NSUN2, EIF4ENIF1, SDCBP2, DDX55, ATXN7L1, NEXN, FRA10AC1, PRRC2A, C9orf78, SPAG1, TIMM50, NDOR1, EFTUD2, PLK2, SCARB1, ASH2L, NOA1, NASP, TTC4, CDC37, NAV1, SLC31A1, SH2B1, NSUN3, SMTN, RBM23, PAXIP1, MCMBP, AP1G1, SPTY2D1, KIN, FLT4, CHAF1A, TIAM1, ECD, LAS1L, SCAMP3, U2AF2, VPS26C, PGS1, VPS26B, CRY1, LAMTOR4, PEX13, SLC10A7, SNRPG, ZC3H18, SCAMP5, EPS15, MRPS25, RNF214, INTS7, ACTN4, VAMP4, CHST10, USP16, SUPV3L1, EI24, AGK, GGA2, BRD2, RTN4, GABARAPL2, PELI2, DNAJC17, CNTN4, IFRD1, MAPRE3, FBXO8, TRMT10C, CTNNA1, POLD2, SECISBP2, OSBPL10, RBM12, HMGCS1, TRAPPC14, C18orf54, BEND5, EIF2A, FCF1, GORAB, ARL9, FXYD6, GSTCD, TCF25, FMC1, GYG2, S100A6, HOMEZ, SMIM8, ZNF212, NAPG, WBP1L, SUFU, TECPR2, SPOUT1, TXNDC5, NUFIP1, LAMTOR3, UBA6, SLIT1, TXNL4A, ZNF821, RBMX2, YJU2B, TCF7L1, BRD9, KLHDC10, TRNAU1AP, TNKS2, CAMLG, LPP, CDC5L, MTG2, WDR41, TRADD, CXorf38, ATF4, SLC1A5, KANSL3, TDRD3, HP1BP3, TRIP10, LETMD1, SRP72, CPEB3, CYLD, QTRT2, NOP58, COPZ2, USP22, CSTF3, CPT2, DNAJC9, LARS1, NMT2, ATPSCKMT, RFESD, DIPK1A, PTCD2, ASB1, ATL3, SELENOK, CHORDC1, DCP1A, BHLHE40, STXBP3, RIOK1, CEL, TMEM209, TTC32, FAM53C, TRIT1, HDAC9, GNL2, BUD13, TTYH1, CAPN2, CCDC85A, GNB5, CCDC86, ZCCHC7, SMPD4, ZMAT2, TRIM36, MTHFSD, LHX5, GTF2IRD1, MRPL57, ARID2, GNA12, HDAC1, SETX, FAM91A1, TPBG, TRMU, SNRNP27, MON1B, EMX1, PPIG, LANCL1, ELP2, RSRC1, TMEM123, KMT5C, BANP, ACBD3, NAB1, ZBTB21, NALF2, HTRA2, ATAT1, SRPK3, BICD1, AASDH, ENC1, MAT1A, ZC3H15, PHF12, CUL2, SYF2, AIMP1, LMNA, TNFRSF21, PAF1, KLF5, RCE1, CEP19, UST, POLM, MRPL19, PDK1, PEX11A, ANP32B, RBFA, APAF1, AMD1, MGST3, RAB33B, LTAP1, SPATA17, ESPL1, G6PC3, CMSS1, NAB2, TAF6, MRPL22, DDX27, LGMN, PPP2R5B, GPS2, EFL1, MAP9, CABP1, LRCH2, EBNA1BP2, RRAGD, SLC25A26, PIAS4, DNAJC2, HNRNPM, DRAP1, TMEM140, MXD1, TCEANC, IP6K2, NATD1, LSM8, ATP6V1H, LIMS2, KDM2B, TRMT6, DEAF1, PARD3B, POFUT1, E2F6, CHTF8, TIMM44, GPN1, FBXO9, PTEN, ZCRB1, GTF3C6, BRPF3, STX17, CTSO, DNAJC4, PSMA4, MPV17, ZHX1, TENT4B, GLIS3, DNALI1, NDUFA3, REXO4, ATMIN, NMRAL1, LATS2, RTF1, BAZ1B, EBAG9, JMJD4, WBP4, SURF4, RAB8A, TCP11L2, MYEF2, NCOA5, GRAMD2A, MTFR1, MIX23, UCN, FSCN1, VPS28, CRACD, PDP1, POLR1F, STX12, CDC25B, USE1, MGAT1, ARMC8
